Paper: PMC5301274
Source: Rummagene, which extracts columns of genes from supplementary tables. Genes are given as human symbols even where the study used another organism, and not in the table's order.

Column: main.nxml--Gene
Caption: manufacturer’s instructions. The monoclonal antibodies used for surface and intracellular staining are given in **Supplementary Table 2**  Antibodies for Flow CytometryB7H1CCR2CCR6CD11bCD121bCD39CD4CD45.1CD45.2CD73CD80CD86Foxp3Ly6cMHCII (I-A/I-E)
Genes (10): CD163 CD80 CX3CR1 ENTPD1 IL1R2 IL6R IRF4 MRC1 NT5E RETNLB

Column: main.nxml--Molecule
Genes (9): CCR2 CCR6 CD274 CD4 CD80 CD86 ENTPD1 IL1R2 NT5E
